Paper: PMC4156247
Gene lists read by software from the paper's tables and supplementary files (Rummagene). Names were converted to human gene symbols, whatever the organism studied; row order is not kept.

Column: pr500437x_si_001.pdf-0-ARHGEF2
Caption: pr500437x_si_001.pdf
Genes (10): SMC1A RCC2 SMC2 CLASP1 NCAPD3 NCAPD2 NCAPG NUMA1 CLASP2 NEK9

Column: pr500437x_si_001.pdf-5-RPS4X
Caption: pr500437x_si_001.pdf
Genes (5): ALAS1 HBA1 HBB RPS6 NDUFS1

Column: pr500437x_si_001.pdf-9-ANKS1B
Caption: pr500437x_si_001.pdf
Genes (5): MAP7D1 TMTC4 FCHSD2 CEP170 TM9SF3

Column: pr500437x_si_001.pdf-13-Unnamed_0
Caption: pr500437x_si_001.pdf
Genes (25): B2M NDUFS1 TM9SF3 HBA1 EEF1A1 NEK9 RPS4X FCHSD2 RPS6 HBB RPS27A TUFM MAP7D1 RGS2 ACTG1 TMTC4 NFU1 ANKS1B TUBB2B CC2D1A ALAS1 UQCR10 SFRP4 PLEKHA8 MNAT1

Column: pr500437x.pdf-5-NEK7
Genes (36): CDK13 RCC2 SLC25A10 NCAPD2 RAB32 SMC4 CLASP2 NCAPG AIFM1 SMC2 TUFM CDC42 RPS6 ARHGEF2 NUMA1 RPS27A KIF20A CDK12 AP2B1 RAD50 CAPRIN1 CEP170 NCAPD3 SMC1A ZNF622 MAP2 IPO9 PLK1 AP2A1 EEF1A1 DOCK4 MAP7D1 ATAD3A CLASP1 RPS4X SMC3
